Paper: PMC6747125
Source: Rummagene, which extracts columns of genes from supplementary tables. Genes are given as human symbols even where the study used another organism, and not in the table's order.

Column: ijms-20-04168.nxml--Protein
Caption: with cholesterol (PDB 5L7D) [23]—were prepared against one of three templates, as detailed in **Table 3**  Putative Fzd CRDs used in this studyMFRPCPZCORIN (Fzd 1)CORIN (Fzd 2)COL18A1SMOMuSKROR1ROR2
Genes (6): SMO, CPZ, ROR1, MFRP, COL18A1, ROR2
